Paper: PMC11372591
Gene lists read by software from the paper's tables and supplementary files (Rummagene). Names were converted to human gene symbols, whatever the organism studied; row order is not kept.

Column: main.nxml-Table_1-Genes1
Genes (11): ANPEP, CAT, CHAC1, GAPDH, GGT5, GPX8, GSS, HMOX1, IDH1, IL13, NQO1
